Gene lists read by software from the paper's tables and supplementary files (Rummagene). Names were converted to human gene symbols, whatever the organism studied; row order is not kept.

Genes (310): ABCC5 ACOX3 ADAM11 ADAMTS17 ADAT2 ADCY4 ADPRH AFMID AIG1 AKAP8 ANKMY1 ANKRD10 ANKRD11 ARHGAP23 ARHGAP30 ARHGEF1 ARHGEF10L ARL5C ARMC8 ARRB2 ASIC3 ATF2 ATF7IP2 AZIN2 BAHCC1 BBIP1 BCL2L15 BCO2 BLTP1 BTAF1 BTBD3 C20orf96 C3orf18 CALML4 CARD19 CARF CBFA2T2 CCDC124 CCDC40 CD300A CD72 CDKN2AIP CEP164 CEP78 CHD9 CIMAP1B CIROZ CLK1 COA1 COASY COL23A1 CRAMP1 CRELD1 D2HGDH DDHD1 DDIT3 DDX17 DDX5 DENND10 DERL1 DHX16 DIS3 DMPK DNHD1 DNM1L DOK2 DPH7 DTWD1 DUS3L DYNLL1 EIF2S3 EIF4A2 ENOPH1 ENTR1 FCGR2A FIP1L1 FKBP14 FKBP7 FNBP4 FOXM1 FREY1 FUBP1 FYRD1 GARIN1A GBA2 GEMIN7 GIGYF2 GIT2 GKAP1 GLRX3 GPBP1 GPCPD1 GPT2 GRIPAP1 GTPBP6 HEMK1 HM13 HMGXB3 HMGXB4 HRH2 IGF2BP1 IL17RE IL4R INIP INTS6L INVS IRF7 ISOC2 KAT2A KAT8 KHDC4 KYAT1 LGALS9 LINS1 LMF1 LRCH3 LRRC37B LRRC8D LSM14A LTB4R LTN1 LUC7L LUC7L2 MAP7D1 MAPK15 MARCHF6 MARK2 MAT2A MBNL1 MCOLN2 MCTP1 MDM4 METTL15 MKRN1 MMP17 MROH1 MROH8 MRPS6 MTA1 MTMR12 MUC1 MYO9A MYOM1 NAB2 NBEAL2 NBPF15 NBPF9 NCOA7 NCOR2 NDUFAF6 NDUFB3 NFIC NKTR NLRC5 NLRP6 NOL8 NUDT2 OBSCN OSCAR PANK2 PANX2 PATZ1 PCK2 PCMTD1 PDZD7 PHYKPL PIGL PIP5K1C PIPOX PKD1L3 PLA2G6 PLCXD1 PLEKHM2 PLSCR1 PLXNB3 PMS1 PNISR PNPLA7 POLL POLQ PPIE PPP1R21 PPP2R2A PPP3CB PRKRIP1 PRMT1 PRMT7 PRP4K PRPF38B PRR3 PRRC2A PRRC2B PTEN PTPRH PVRIG RAB11FIP3 RAB44 RBM25 RBM6 RCC1L RELL2 REXO4 RGL2 RNF144B RPS6KA3 RPS6KL1 RSRP1 RUNX2 SCG5 SCNN1D SEC16A SENP6 SFMBT2 SGSM3 SH3YL1 SLC25A36 SLC26A11 SLC35F5 SLC38A2 SLC3A2 SLC4A3 SLC7A6 SNRNP70 SNX14 SOS2 SPECC1L SPEF2 SS18 SSBP3 STAG2 STARD9 STK36 STOML1 STON2 STRIP1 SUPT5H SYNC SYTL1 SZRD1 TARBP1 TARBP2 TASP1 TBCCD1 TBL1X TCERG1 TCF25 TCP11L2 TDG TEDC1 TEPSIN THOC5 THOP1 THUMPD2 TIAL1 TIAM2 TLK2 TMEM170A TMEM39B TNRC6A TOR1AIP2 TP73 TRAF2 TRERF1 TRIM66 TRIOBP TRIP12 TRMU TROAP TRPM2 TRPM4 TSGA10IP TTC14 TWNK TXK U2AF1L4 UBE3B UBE3D UBP1 UNC5C UPF3A USP37 UVSSA VCF2 VILL VPS29 VPS37A WDR90 WTAP XPO1 YIPF3 YTHDC2 ZBTB7B ZDHHC21 ZDHHC8 ZFAND6 ZFP2 ZMYM6 ZNF184 ZNF195 ZNF213 ZNF317 ZNF33A ZNF382 ZNF410 ZNF45 ZNF589 ZNF678 ZNF76 ZNF778 ZSCAN30
Column: pnas.2518221123.sd01.xlsx-Sheet1-GENE

Paper: PMC13056070
